Source: Rummagene, which extracts columns of genes from supplementary tables. Genes are given as human symbols even where the study used another organism, and not in the table's order.

Genes (43): ARID1A, ARID4A, ARID5B, ASXL1, ATRX, BRD4, BRD8, CHD2, CHD4, CHD5, CREBBP, DAXX, DNMT1, DNMT3A, EP300, EZH2, H1-2, H1-4, H1-5, H3-3A, H3-3B, H3C2, HDAC2, HDAC4, HDAC9, ING1, KDM2B, KMT2A, KMT2C, KMT2E, NSD1, NSD2, PBRM1, PHF23, PHF6, PRDM9, SETD1A, SETD2, SETDB1, SMARCA4, SMARCD1, SMARCE1, TET2
Column: CAS-109-2641-s001.docx-0-Gene
Caption: genes are often mutated in various types of cancers23, 57, 58, 59, 60 (Table **S1**)  Click here for additional data file

Paper: PMC6125454
